Gene lists read by software from the paper's tables and supplementary files (Rummagene). Names were converted to human gene symbols, whatever the organism studied; row order is not kept.

Genes (11): MMP10 CXCL8 APOE VEGFA ANG SERPINA1 CD68 SERPINE1 SDC1 CA9 MMP9
Column: diagnostics-10-00014.nxml--Target_Expression
Caption: between immunophenotype for each of the 10 targets and tumor stage is noted in **Table 4**  Relationship between immunochemical features and tumor stageVEGFA1234MMP9MMP10PAI1IL8CA9APOEA1ATSDC1ANGCD3+CD68+

Paper: PMC7168167
